Paper: PMC3523701
Source: Rummagene, which extracts columns of genes from supplementary tables. Genes are given as human symbols even where the study used another organism, and not in the table's order.

Column: v1.xml-Table_1-Protein
Genes (30): MAPK8, TNIK, STK26, MYLK, SYK, SLK, PTK2, EPHB2, EPHB3, SRM, CDK11A, MAP4K5, MAPK10, EPHB4, EPHA2, MST1, SRC, PIP4K2C, MAPK1, CSK, PAK2, MAP4K4, ERBB4, RIPK1, PTK6, EGFR, STK24, PTK2B, FRK, STK10
